Paper: PMC12671832
Gene lists read by software from the paper's tables and supplementary files (Rummagene). Names were converted to human gene symbols, whatever the organism studied; row order is not kept.

Column: pone.0337362.s001.docx-0-OSRGs
Genes (313): ABCC3, ABCG2, ABL1, ACACA, ACAD8, ACO2, ACTN4, ADAM10, ADH1A, ADIPOQ, ADRB3, ADSL, AKT1, ALB, ALDH3A2, ALDH3B1, ANXA11, APEX1, APP, AQP1, AQP4, AREG, ARNT, ASPA, ATG5, AURKA, AVP, BACH2, BAX, BCL2, BCL2A1, BCR, BMP4, BRAF, BSG, C3, C5, C5AR1, CACNA2D1, CAMK4, CAMKK2, CANX, CAPN2, CASP3, CAT, CCL11, CCR5, CCR7, CD274, CD28, CD38, CD46, CDC25C, CDKN2B, CHCHD2, CIITA, CLIC1, CP, CRP, CUL1, CUL3, CX3CR1, CXCL16, CXCL2, CXCR1, CYB5A, CYBA, CYBB, CYCS, CYP19A1, CYP20A1, CYP4F2, DGKQ, DHFR, DMPK, DNM2, DUOX1, DUSP19, DYNC1H1, DYRK1A, EEF2, EIF2AK4, ENC1, ENDOG, EPHA4, ESR2, FAAH, FABP1, FADD, FAM120A, FANCD2, FECH, FH, FIG4, FIS1, FMO4, FOS, FOXJ1, FOXO1, FOXO3, FRZB, FYN, G6PD, GAA, GADD45B, GADD45G, GCLC, GDF15, GIGYF2, GLA, GLT8D1, GPX1, GPX3, GPX5, GPX7, GPX8, GRIN1, GRM1, GSR, GSTM1, GSTP1, GSTT1, HAMP, HAO1, HDAC2, HDAC9, HK1, HMOX1, HPRT1, HPSE, HPX, HRH2, HSPA4, HSPB1, HSPG2, IFNAR1, IGF2BP2, IKBKG, IL11, IL12B, IL16, IL1RAPL2, IL33, IL6, IL6R, INS, ISG15, ITGA2, ITGB3, JAZF1, JUN, KCNE2, KCNT1, KEAP1, KIAA0319L, KIT, KL, LANCL1, LBR, LCAT, LIN28B, LYRM4, MAP3K1, MAP3K11, MAP3K5, MAPK1, MAPK10, MAPK12, MAPK13, MAPK14, MAPK3, MAPK8, MAPK8IP1, MAPKAPK5, MECOM, MGMT, MKI67, MMD, MMP8, MPO, MRAP, MRPS34, MSRA, MTA1, MTTP, MUC1, MUC5AC, NCF4, NDUFA13, NEDD8, NEFL, NEK1, NFE2L2, NFKB1, NFU1, NOD2, NOS2, NOS3, NOSIP, NOX1, NOX4, NQO1, OGG1, OSGIN1, OSGIN2, OSM, OTC, OXSR1, OXTR, PARK7, PARP1, PDE4A, PDGFB, PEPD, PEX5, PFKM, PGAM5, PHYH, PIK3C3, PIK3R2, PINK1, PKP2, PLD1, PON1, PON2, PPP5C, PRDM10, PRDX1, PRDX2, PRDX3, PRDX4, PRDX5, PRDX6, PRKCD, PRKCG, PRKD1, PTPRC, PYCR1, RAG2, RARA, RBP4, ROCK1, RPTOR, RTN4, RYR3, SCN4B, SDC1, SET, SFTPB, SFXN4, SHC1, SIAH1, SIRT1, SIRT6, SLC25A1, SLC40A1, SLC4A1, SLC7A1, SLC7A11, SLC8A1, SMPD1, SNCA, SOD1, SOD2, SOD3, SORCS2, SORD, SORL1, SP1, SPARC, SQSTM1, SUMO1, TACO1, TAT, TCF7L2, TEK, TFEB, TGFB1, TLR5, TLR6, TLR7, TLR8, TNF, TNFRSF10A, TNFRSF11B, TNFSF4, TNIP1, TOP1, TP53, TP53INP1, TPPP3, TRPM2, TTPA, TXN, TXN2, TXNIP, TXNRD1, UBE2D2, UBQLN4, UCN, UCN2, UCP2, UTRN, VASP, VDR, VEGFC, VIPR1, VNN1, WRN, XDH, YAP1, YBX1, ZFAND1

Column: pone.0337362.s001.docx-0-OSRGs_1
Genes (314): ABCC1, ABCD1, ABL2, ACE, ACHE, ACO1, ADNP2, AGER, AGT, AGTR1, AHR, AIFM1, AIFM2, AKR1A1, AKR1B1, AKR1C1, ALAD, ALDH2, ALOX5, ANXA5, APOA1, APOB, APOD, APOE, AR, ARRB1, ARRB2, ATF2, ATF4, ATG4D, ATM, ATXN3, BACE1, BACH1, BAD, BAK1, BCL2L1, BCL2L11, BDNF, BECN1, BMP2, BMP6, BRCA1, BRF2, CA3, CAMK2A, CAMK2G, CASP7, CASP8, CASP9, CAV1, CBS, CCL2, CCS, CD36, CDC37, CDK4, CDK5, CDK6, CDKN1A, CDKN2A, CDKN3, CFH, CFTR, CHEK2, CHKA, CHUK, CLU, COMT, COX5A, CREB1, CRYAB, CTNNB1, CTSD, CYGB, CYP1A1, CYP1B1, CYP2E1, DAPK1, DAXX, DCD, DDIT3, DHCR24, DNM1L, DUSP1, E2F1, ECSIT, EDN1, EEF1A1, EGFR, EGR1, EIF2AK2, EIF2AK3, EIF2S1, EPHX1, EPO, ERCC2, ERCC6, ERMP1, ESR1, FAS, FGF7, FOSB, FOSL1, FOXC1, FOXM1, FOXO4, FTL, FXN, GAPDH, GCK, GCLM, GGT1, GLO1, GLRX, GLRX2, GPT, GPX2, GPX4, GSK3B, GSS, GSTA4, GSTM2, GSTM3, GSTM4, GSTM5, GSTO1, GSTT2, GSTZ1, H6PD, HBB, HDAC1, HFE, HIF1A, HMGB1, HMOX2, HP, HSP90AA1, HSPA5, HSPA9, HSPD1, HTRA2, HTT, ICAM1, IFNG, IGF1, IGF2BP1, IL10, IL18, IL1B, IRS1, ISCU, JAK2, JUNB, JUND, KRAS, LEP, LMNA, LONP1, LRRK2, LTF, MAOA, MAOB, MAP2K1, MAP2K4, MAP2K6, MAP2K7, MAPK11, MAPK9, MAPKAPK2, MAPKAPK3, MAPT, MB, MCL1, MDM2, MGST1, MICB, MMP1, MMP2, MMP3, MMP9, MSRB2, MSRB3, MT3, MTHFR, MTOR, MUTYH, MYC, NAMPT, NDRG1, NDUFS4, NDUFV1, NFE2L1, NFIX, NFKBIA, NGB, NLRP3, NOL3, NOS1, NPPB, NR2C2, NR3C1, NR4A2, NRF1, NTHL1, NUDT1, OGDH, OLR1, OXR1, P4HB, PCNA, PDK1, PDLIM4, PIK3CA, PIK3CG, PLA2G2A, PLA2G4A, PLA2G6, PLA2G7, PLAU, PLCG1, PLCG2, PML, POLG, PON3, PPARA, PPARG, PPARGC1A, PPIA, PPIF, PRKAA1, PRKAA2, PRKCA, PRKCB, PRKCE, PRKCZ, PRKD2, PRNP, PSEN1, PTEN, PTGS1, PTGS2, PTK2, RAC1, RAF1, RCAN1, RELA, REST, RETN, RNF112, RPS27A, RPS6KA5, SCARA3, SELE, SENP3, SERPINE1, SERPINF1, SESN1, SESN2, SFPQ, SGK1, SIGMAR1, SIRT2, SIRT3, SLC11A2, SLC17A5, SLC1A1, SLC25A27, SLC2A1, SLC4A11, SMAD3, SMAD4, SRC, SREBF1, SRXN1, STAT3, STK24, STK4, STUB1, SYK, SZT2, TARDBP, TBC1D24, TERF2, TERT, TF, TFAM, TFRC, THBD, TIMP1, TIPE1, TJP1, TLR4, TMEM161A, TNFRSF1B, TRAF2, TRAF3, TRAF6, TXNRD2, UBB, UBC, UCP3, URM1, USP9X, VCAM1, VEGFA, VKORC1L1, VWF, XBP1, XRCC1, XRCC3, YWHAG, YWHAQ, YWHAZ

Column: pone.0337362.s001.docx-0-OSRGs_2
Genes (314): ABCB10, ACE2, ACP1, ADA, ADAM17, ADCYAP1, ADM, AKR1C3, ALDH1A1, ALDH7A1, ALDH9A1, ALOX12, AMBP, AOC3, APAF1, APOA2, APOH, ARAF, ARG1, ARG2, ARL6IP5, ATF3, ATF6, ATP13A2, ATP2A2, BANF1, BCHE, BCO2, BIRC5, BLVRA, BMF, BNIP3, BTRC, C11orf65, C19orf12, CALR, CAMK1, CAMK2D, CAMKK1, CASP1, CASP2, CCL4, CCL5, CCND1, CD40, CD40LG, CD44, CDH1, CDH13, CDK2, CDKN1B, CEBPB, CHD6, CHEK1, CHRM2, CLEC4A, CREBBP, CS, CTSB, CXCL1, CYP1A2, DDIT4, DIABLO, DNAH8, DNAJB1, DNMT1, DPP4, DRD2, EGF, EIF1AD, EIF2AK1, EIF4E, ELANE, ELAVL1, ENG, ENO1, ENTPD7, EP300, EPAS1, EPHA3, ERCC1, ERCC5, ERCC8, ERN1, ETFDH, ETV5, EZH2, F2, FANCC, FANCG, FASLG, FBXO32, FBXW11, FBXW7, FDXR, FGF2, FGF21, FKBP4, FLT1, FN1, FNDC5, FOXP2, FTH1, FUS, G3BP1, GABPA, GCG, GCH1, GDNF, GFAP, GFER, GHRL, GJA1, GLS, GLUL, GRB2, GSTA3, GSTK1, GSTO2, HBEGF, HDAC3, HDAC6, HEBP2, HGF, HMGCR, HSF1, HSP90AB1, HSP90B1, HSPA6, HSPB2, HUWE1, IAPP, IDH1, IGF1R, IGFBP7, IKBKB, IL17A, IL1A, IL2, IL3, INSR, IREB2, ITIH4, KDR, KLHDC10, KNG1, KRIT1, KRT1, KRT8, LCN2, LGALS3, LIG3, LOXL4, LPO, MAFF, MAFK, MAP2K2, MAP4K4, MAPK7, MBL2, MC1R, MCTP1, MDM4, MECP2, MFN2, MGAT3, MIF, MPST, MRAS, MT1X, MT2A, MTF1, MTFR1, MTR, NAGLU, NAT1, NAT2, NCF1, NCF2, NDUFA6, NDUFA9, NDUFAB1, NDUFAF2, NDUFB8, NDUFS1, NDUFS2, NDUFS7, NEIL2, NGF, NLRX1, NNT, NOTCH1, NOX3, NOX5, NPM1, NPPA, NPY, NR1H2, NR3C2, NUP62, OXA1L, PAGE4, PAK2, PDE5A, PDIA3, PDX1, PGD, PIK3CB, PIN1, PLA2G3, PLAT, POLB, POMC, POR, PPM1L, PPP3CA, PPP3R1, PRKAB1, PRKCQ, PRMT1, PSEN2, PSIP1, PSMA7, PSMB5, PTK2B, PTPN3, PTPN6, RAD51, RAD51C, RALBP1, RAN, RB1, RBBP4, RBBP7, RBM11, RCC2, REG3A, REN, RHOA, RING1, RIPK1, ROMO1, RORA, RPS6KA4, RRM2B, S100B, SDHB, SDHC, SELP, SERPINA4, SETD2, SETX, SFN, SHH, SIN3A, SIVA1, SLC1A2, SLC1A3, SLC23A1, SLC23A2, SLC25A14, SLC25A24, SLC25A4, SLC2A4, SLC3A2, SLC6A3, SLC6A6, SLPI, SMAD2, SMARCA4, SPP1, STAT1, STK11, STK25, STK39, SUV39H1, TBXA2R, TGFB2, TGM2, TH, THG1L, TIA1, TLR2, TLR3, TNFRSF1A, TNFSF10, TOR1A, TP63, TPM1, TRAP1, TREM2, TRIM25, TRIM26, TRPA1, TRPC6, TSPO, TTR, TYR, TYRP1, UCHL1, UCP1, UGT1A6, UNG, USP7, VIM, WDR26, XIAP, XPC, XRCC5, XRCC6, YWHAB, YWHAE, YWHAH, ZNF622

Column: pone.0337362.s001.docx-0-OSRGs_3
Genes (314): AAAS, ABCA1, ABCB1, ABCB8, ABCC2, ACAD9, ACADS, ACOX1, ACTB, ADM2, AGAP3, AIF1, AKT2, ALDH3A1, ALDH5A1, ALDOA, ALOX15, AMPD3, ANKRD2, ANXA1, ANXA2, APLN, APOA5, APTX, ATG4B, ATG7, ATP7A, ATXN1, B2M, BAG3, BCL6, BCS1L, BLVRB, BRCA2, BTK, CALCA, CASP4, CBL, CBR1, CCL20, CCL27, CD14, CD163, CD4, CDH2, CDK1, CHRNA4, CISD1, CLTC, CNR1, CNTF, COL1A1, COL1A2, COL2A1, COQ2, COQ9, CPEB2, CRAT, CRYAA, CSK, CSNK1D, CST3, CTCF, CTSH, CTSS, CTSZ, CXCR4, CYLD, DAO, DCT, DDAH2, DDX1, DEGS1, DHRS2, DIO1, DKK1, DLST, DNAJB2, DUSP6, ECE1, EDNRB, EEF1D, EGLN1, EGLN2, EIF4EBP1, ELN, ENO2, ERBB2, ERCC3, ETS2, EWSR1, EXOC6, EZR, F3, FANCA, FGF1, FN3K, FOXA1, FOXL2, FTO, FURIN, FXR1, FXYD1, GADD45A, GFPT2, GJB2, GLUD1, GRPEL1, HACE1, HADHA, HAX1, HDAC4, HIPK1, HNF4A, HNRNPK, HNRNPM, HNRNPU, HRAS, HSD17B10, HSPA12A, HSPA12B, HSPA1L, HSPA2, HTR2A, IDE, IDH2, IFI16, IKBKE, IL1RN, IL4, INPP5D, IPCEF1, ITGB1, ITPKB, JAK1, KLF10, KLK1, KPNA2, KRT18, LAMP2, LCK, LDHA, LDLR, LMNB1, LOX, LPL, LRP2, LYN, MAF, MAFG, MAP1LC3A, MAP3K6, MAP3K7, MAVS, MCM3, MCU, ME1, MEF2A, MEFV, MET, METTL3, MLH1, MLXIPL, MMACHC, MMP14, MSH2, MYB, NARF, NBR1, NDUFA10, NDUFA3, NDUFA7, NDUFA8, NDUFAF1, NDUFB10, NDUFB5, NDUFB7, NDUFB9, NDUFS3, NDUFS6, NDUFV2, NDUFV3, NEDD4, NEFH, NEIL3, NFIC, NME1, NME5, NONO, NOTCH3, NPC1, NQO2, NR1H3, NR1I2, NR4A1, NSUN2, NUCLEOLIN, NUP153, NUP98, OCLN, ODC1, OGT, OPTN, PAX6, PCK1, PDIA2, PDSS2, PECAM1, PENK, PFKFB3, PGK1, PGR, PIK3C2A, PIM1, PLAUR, PLD2, PLK1, PLN, PMAIP1, PNKP, PNPT1, POU2F1, PPARD, PPIG, PPP1R15A, PRKDC, PSMD1, PTAFR, PTGIS, PTMA, PTPN11, PTPN2, PTX3, PXDN, PXN, PYROXD1, QDPR, RAC2, RAD50, RANBP2, RBX1, RDH13, RECQL4, RNF41, RPE, RPE65, RPS6KA1, RPS6KB1, RUNX2, RUNX3, S100A2, S100A8, SCARB1, SERPINA1, SERPINB5, SERPINI1, SFTPD, SHOX, SKP2, SLC12A1, SLC18A2, SLC19A1, SLC22A4, SLC25A10, SLC25A5, SLC9A1, SMPD2, SNCB, SOAT1, SP3, SPATS2L, SPG7, ST3GAL4, STC2, STK3, SUMO3, TCN2, TFAP2A, TFPT, TGFA, TKT, TLR9, TNFRSF12A, TNFSF11, TOP2A, TP73, TPO, TRIM16, TRIM21, TRIM32, TRIM33, TRIM63, TRPC3, TRPM7, TSC2, TTK, TUBA1B, TYMP, UBE2I, UBE3A, UBIAD1, UBQLN1, ULK1, USP28, VCL, VCP, VDAC1, VDAC2, VHL, VIP, VNN2, WNT1, WWP2, XPO1

Column: pone.0337362.s001.docx-0-OSRGs_4
Genes (314): AATF, ABCG1, ACADM, ACADVL, ADNP, ADRB1, ADRB2, AFG3L2, AGRP, AHCYL1, AIMP2, AKR7A2, ALPP, ANGPT1, ANGPT2, ANGPTL7, ANXA6, AP2B1, APOA4, ATG9B, ATP1A1, ATP2C1, ATP6AP1, ATP8A1, BAG5, BAG6, BARD1, BDH2, BDKRB2, BID, BOLA1, BRD4, C1QBP, C1QTNF3, CALM1, CAPN1, CAPN3, CAPN6, CAPN7, CAPN9, CARHSP1, CASP6, CBX4, CCNB1, CD80, CETP, CFL1, CGA, CHAC1, CKB, CNR2, COG2, COQ10A, CPT2, CRBN, CRH, CRYZ, CSF1, CSF2, CSN1S1, CSTB, CTH, CUL2, CYB5R3, CYP2B6, CYP2D6, DAOA, DBH, DDR2, DDX24, DGKK, DGKZ, DLD, DNAJA1, DPYSL2, DRD1, DUOX2, E2F3, EED, EIF4ENIF1, EIF5B, ELF5, ELK1, ENTPD1, ETFA, F10, F5, FABP2, FAM3A, FASN, FBXO31, FBXO7, FEN1, FGFR1, FGFR2, FLT4, FMR1, FOXP1, FUT8, FXYD2, FZD1, GADD45GIP1, GATA4, GH1, GLP1R, GLRX3, GNAQ, GPI, GPR37, GPR37L1, GRK4, GRP, HAGH, HAS1, HAS3, HBE1, HERPUD1, HES1, HLA-G, HMGA2, HNF1A, HNF1B, HNRNPA1, HNRNPAB, HNRNPR, HOMER1, HSD17B4, HSF2, HSPA14, HSPB6, HTATIP2, HTRA1, HYOU1, ICMT, IGFBP1, IL17RA, IL37, IL6ST, IMMT, IPO7, ITGA3, ITGAM, JMJD1C, KCNJ5, KHSRP, KIF12, KLK3, L2HGDH, LATS1, LCN1, LGALS1, LPA, LYAR, MAP1LC3B, MAP2, MAP3K2, MARK2, MDH1, MDH2, MELK, MICU1, MME, MMP7, MPV17, MSH3, MSH6, MSR1, MT1F, MTRR, MYD88, MYOT, NADK, NBN, NCOA7, NF2, NFIB, NFKBIE, NGFR, NKRF, NLK, NPHS1, NR1H4, NR4A3, NRG1, NTF3, NTRK1, NUAK1, NUCB2, NUDT5, NUP214, NUP88, NXNL1, OPA1, OSCAR, OSR1, PABPC1, PAEP, PAFAH1B1, PAFAH2, PALB2, PAPPA, PAWR, PCBP2, PCCA, PCCB, PDCD10, PDCD4, PDE8A, PDGFA, PDGFRB, PDK2, PGF, PHB2, PIAS4, PIK3R1, PIWIL4, PKP3, POLI, POLR2A, PPA1, PPP2CA, PPP2R2A, PPP2R2B, PRKCI, PRKRA, PROS1, PRPF19, PSMA2, PSMA4, PSMC2, PSMC3, PSMC6, PSMD10, PSMD11, PSMD3, PSMD4, PSMD6, PSMD8, PTGER2, PTP4A1, PTPN12, PTPRA, RAD52, RAP1A, RBPMS, REL, RGN, RHBDF2, RHD, RHOD, RIPK3, RNF146, RNF2, RNF4, ROCK2, RPL29, RPS27, RUVBL2, RYR1, S100A12, S100A6, SAT1, SCNN1A, SCO2, SDC4, SECISBP2, SELL, SEMA4A, SERPINA3, SFRP5, SGCB, SLC12A2, SLC16A4, SLC1A5, SLC25A13, SLC4A2, SLC6A2, SMPD3, SOCS3, SOX9, SPAST, SREBF2, STAU2, STEAP1, STEAP4, SUZ12, TALDO1, TFR2, TG, TGFB3, TGFBR1, TGIF1, THBS1, TIMP2, TMBIM6, TMED4, TNC, TNFRSF10B, TNPO1, TP53I3, TRIM27, TRPC1, TRPC5, TSC1, TUBB, TUFM, UHRF1, VSNL1, WNK1, WNT5A, XPA, YY1, ZAP70, ZFHX3
